Paper: PMC11241382
Source: Rummagene, which extracts columns of genes from supplementary tables. Genes are given as human symbols even where the study used another organism, and not in the table's order.

Column: ijms-25-06942.nxml-Table_4-Oncomine_Gene_Panels
Genes (23): AKT1, ALK, AR, BRAF, CDK4, CTNNB1, DDR2, EGFR, ERBB2, ERBB3, ERBB4, ESR1, FBXW7, FGFR1, FGFR2, FGFR3, GNA11, GNAQ, HRAS, IDH1, IDH2, JAK1, JAK2

Column: ijms-25-06942.nxml-Table_4-Unnamed_1
Genes (19): JAK3, KIT, KRAS, MAP2K1, MAP2K2, MET, MTOR, NOTCH1, NRAS, PDGFRA, PIK3CA, PTEN, RAF1, RET, ROS1, SMAD4, SMO, STK11, TP53

Column: ijms-25-06942.nxml-Table_4-Unnamed_2
Genes (19): ALK, AR, BRAF, CCND1, CDK4, CDK6, EGFR, ERBB2, FGFR1, FGFR2, FGFR3, FGFR4, KIT, KRAS, MET, MYC, MYCN, PDGFRA, PIK3CA

Column: ijms-25-06942.nxml-Table_4-Unnamed_3
Genes (23): ABL1, AKT3, ALK, AXL, BRAF, EGFR, ERBB2, ERG, ETV1, ETV4, ETV5, FGFR1, FGFR2, FGFR3, MET, NTRK1, NTRK2, NTRK3, PDGFRA, PPARG, RAF1, RET, ROS1
